Paper: PMC9543965
Gene lists read by software from the paper's tables and supplementary files (Rummagene). Names were converted to human gene symbols, whatever the organism studied; row order is not kept.

Column: DME-39-0-s001.docx-1-Biomarker; DME-39-0-s001.docx-2-Biomarker; DME-39-0-s001.docx-3-Biomarker
Caption: data imputation function (kNNImpute) was used for missing data (open source Data Imputation software [**Table S5**)  Appendix S1  Click here for additional data file
Genes (28): MMP2, FGF21, FABP4, TNFRSF11B, EDN1, MMP9, HAVCR1, MMP12, SPP1, TNFRSF1A, MPO, TIMP4, TNFRSF1B, MMP7, TIMP1, MMP8, ICAM1, FABP3, IL6, IL10, FGF23, SERPINE1, CXCL8, LCN2, NPPB, GDF15, MMP3, FLT1
